Source: Rummagene, which extracts columns of genes from supplementary tables. Genes are given as human symbols even where the study used another organism, and not in the table's order.

Genes (13): IL1B, APOE, NOS1, CNNM2, NRGN, FKBP5, CPLX2, CSMD1, ANK3, HPS4, FOLH1, AKT1, GRM5
Column: 47-6-E393.pdf-9-Unnamed_0

Genes (8): TH, NRN1, S100B, OXTR, NRG1, ST8SIA2, ZNF804A, NRGN
Column: 47-6-E393.pdf-10-Unnamed_0

Paper: PMC9710545
